Gene lists read by software from the paper's tables and supplementary files (Rummagene). Names were converted to human gene symbols, whatever the organism studied; row order is not kept.

Genes (26): WDR45, SMARCD1, SYF2, CHAMP1, MYL6, HSPA14, EIF3D, EIF3E, SMARCE1, MAU2, CDH1, SPG11, MTREX, PKP4, POGZ, POLD1, F8A1, TRIM25, TRAF2, HSPA8, RNF40, PDZD11, ILF2, CTNNA1, POLD2, FN1
Column: 142565_1_supp_344511_psqnlk.xlsx-supplementary_table_3-Unnamed_2
Caption: Supplementary Table 4

Genes (481): PUF60, CUL3, RPS13, VPS29, BECN1, CCNH, SAE1, SPTAN1, ERGIC3, NIP7, AP1G2, CBX1, PPP2R1B, HNRNPM, CBR4, SMARCD1, UTP18, HAT1, RPL26, GIT2, ARL2, SRP9, EEF1B2, CIRBP, DHX35, TRIM28, ELMO3, UBA3, POLR1A, ATM, DPM1, PDHA1, MAEA, RNASEH2C, SLC25A10, TBC1D7, GTF2H4, COMTD1, FYTTD1, TRAPPC6A, VPS26A, COG1, LRPPRC, AKT1, GINS2, ST13, POLR3D, ATP6V1A, GTF2E2, NFKBIA, BSPRY, VPS45, VPS16, RNASEH2A, COPS7A, ZNG1B, DNAJC8, EIF3E, POLR1E, STK38L, XTBD1, STUB1, CORO1C, FAP, ATPAF1, CDH1, HUS1, TOP3B, CBX5, MICU1, CCT4, COPS6, TRAPPC11, TBCA, HDAC1, ETF1, COPS8, SUMO1, LAMTOR3, PMPCB, ERCC1, GLB1, PSMC3, SSR4, HSP90AA1, PHAF1, MTA2, CKS2, PSMG3, RAB11FIP2, G3BP2, OS9, UQCRH, EEF1D, UBE2I, TTI2, TERF2, TRMT2A, SNX5, EHMT2, VCP, MYL6, CHRAC1, TUBB4B, BSG, KIF3A, DCTN2, SLK, LARP7, CRNKL1, RBMX2, PDCD10, DIABLO, RNF40, PDRG1, RAD1, PIGT, VPS35, RAMAC, PRPF4, COG2, TMEM102, CCT5, PIK3R4, LUC7L, COPG1, BAG6, CDC37, AMOTL2, SNAPIN, POLD2, SEC23B, CAPN2, DHX9, LGALS3BP, DPF2, PPP1R13B, IMP3, DPH1, GTF2F2, STAM2, POLR1B, SSRP1, GTF2E1, STX6, ESR1, DHX33, LAD1, ARPC3, TPI1, IDH3B, PRKDC, MNAT1, CCT6A, CHAMP1, CCT3, POLRMT, NSL1, EXOC5, VAV2, MCTS1, USP19, HSPE1, RCOR1, BIRC2, UBXN4, AATF, CTNNA1, CAMKK1, ILF2, IPO7, SRSF5, MED17, ERCC3, DLD, SLC25A3, AP3M1, UXT, TRIP4, TRAPPC12, DDRGK1, TOMM5, MAGED2, THOC2, ARPC1B, HECTD3, MRPL34, RALY, RNF7, NDUFAF1, WDR36, PATJ, CDK9, TRIM25, LSM14B, RAD50, RUVBL1, MLH1, DNAJC19, SYF2, HAUS2, CCT2, PHB1, HSPD1, UBXN2A, DYNLT1, LSM3, PPP6C, RMND5A, PELO, CRMP1, PSMD2, RTRAF, METTL3, XRCC6, NCBP1, COG4, EIF2S3, PA2G4, COPS2, PARP4, HSPA8, PRDX5, MBD3, CDK2AP1, CTBP1, STX18, POGZ, POLD1, MTREX, PDZD11, POLE3, MFN1, FLOT1, CCT8, UQCR10, NGDN, KRIT1, FBH1, YWHAE, ASCC2, EGFR, DKC1, STX5, TMED9, NAE1, RRP36, PPM1H, PTCD3, NCBP2, EXOC7, CBX3, DCP1B, HSPA14, SDHC, LARP4, POLR3F, SPINT2, SMARCE1, COPB1, DDX1, TUBA4A, PRKAA1, DCAF11, ERGIC2, MAP3K7, EBNA1BP2, FIG4, COXFA4L2, VPS53, WASL, AP1M2, TCOF1, VPS41, ATG16L1, MYBBP1A, TFIP11, DRG2, CINP, VMA22, CNOT1, PTP4A2, SMARCC1, SDHA, OSGEP, AMBRA1, HNRNPC, YIF1A, SKIC2, CYFIP1, WDR45, LMNB1, ABI1, CAND1, TOR1AIP2, FKBP3, SRP72, ANP32A, COPB2, PRDX4, RAB3GAP1, RAB14, TIMM10, NBN, PIH1D1, ETFB, TPT1, PPP2R1A, RPS2, UTP4, DCAF8, PDS5B, SIN3B, KRT18, PSMD13, PIGK, PIGS, NFYC, RPL7A, RAB43, ATP5PD, OGDH, MYH9, DRG1, NPM1, MAU2, COPA, SUPT4H1, GNB2, SSR1, MRPL41, SAP30, PPP1CC, POLE4, MRPS18A, ARFGAP1, TRAF2, COG7, FN1, DDX24, TUBGCP2, MED20, RBM42, RPA1, PPIH, CIAO2B, EIF3H, IMP4, MIS12, MRPL39, GPS1, SNF8, KIFAP3, SMARCA4, DCTN4, BRD7, TRIM24, YAE1, SHC1, DYNLT3, MOV10, METTL1, TP53RK, LDHA, GTPBP10, CAPZA1, COPS5, ATP6V1E1, PLRG1, TOR1AIP1, POLD4, MTMR9, RPL5, GTF3C4, H2AC20, RCL1, NAA10, RPL10, MRPL19, CSNK2B, ACLY, PDHX, TERF2IP, ACTR2, SDF2, TRAPPC9, CDC5L, MCM2, HAUS8, CHCHD6, ASCC1, VPS25, EIF3D, CTNNB1, MAPK8IP3, SGSM3, CCT7, NAA20, GFM2, PLAA, CNOT8, DDX17, F8A1, GTF2H3, SRSF9, UTP6, KDM5A, XRCC5, PPP4R2, DCTN1, GRB7, INTS11, ATP6V0D1, DNAJB1, GTF2F1, PCBP1, AP3M2, LAGE3, NEDD8, UBAP1, CDK5RAP3, SLIRP, TAB1, PFDN6, POLR1F, WDR77, HNRNPA1, CAPZA2, SLC30A6, RABL3, USP22, BIN3, KDM1B, SNRPD2, RPA3, IFT57, AASDHPPT, TMOD3, GTF2I, UBR2, WRAP73, PDPK1, ATP6V1D, ATP5PO, FARSA, STXBP3, PKP4, ZFTRAF1, ATP6V1H, YWHAQ, PDE4DIP, USP5, CTU1, ATP5F1B, IDH3G, CDC42, HSD17B8, EIF4B, SPG11, TANK, UFD1, EEF2, PSME1, PPM1G, ARPC4, XRCC1, SNX6, REPS2, PCCB, ASPSCR1, ATP5MG, SPICE1, PRPF31, TRMT61A, SUPT16H, MSL3, OBSL1, BROX, HARS1, CIAO1, EIF4G1
Column: 142565_1_supp_344510_psqnlg.xlsx-supplementary_table_2-Unnamed_1
Caption: Supplementary Table 3

Paper: PMC6692786
